Gene lists read by software from the paper's tables and supplementary files (Rummagene). Names were converted to human gene symbols, whatever the organism studied; row order is not kept.

Genes (31): ABCG2 ANXA5 B4GALT4 CACUL1 CCDC146 CDK5R2 DEPDC7 EGR1 ELFN2 FGF1 FGF13 FILIP1L ICAM1 IFI16 MDK NMNAT2 NOXA1 PLEKHA6 RBM43 RGS9 SDC4 SECTM1 SH3PXD2B SOCS2 SPNS2 STEAP1 SYNJ2BP TCAF2 THEMIS2 UBA7 ZNF563
Column: FEBS-292-2688-s001.pdf-72-ENSG00000072195

Genes (30): ABCC9 ADAMTS3 ARPC3 B3GALT5 B3GNT3 BIRC3 CA12 CDK6 DENND1C DUSP22 FHIP1A GALNT6 HOXC6 IFFO1 LOXL4 MPZL3 MTARC1 NCF2 NLRP3 ORAI3 PCDHGB1 PLA2G4A PSTPIP1 PTPN22 RABL6 SALL2 SCN9A SLC40A1 SORBS1 SYT7
Column: FEBS-292-2688-s001.pdf-73-AKR1C3; FEBS-292-2688-s001.pdf-73-ENSG00000196139

Genes (30): ACADS ADGRG2 AMPD3 ATP6V1C2 B3GNT5 BCHE CACNB4 CD163L1 CFAP251 COX7C CPNE5 FOXD3 H2AC6 IL18 LRRIQ1 MSLN MYO7B PIM1 PKIB PLA2R1 PLAAT1 PRKCH SERINC2 SLC5A4 SMS SPOCD1 TM4SF19 TMEM154 TSPAN1 TVP23C-CDRT4
Column: FEBS-292-2688-s001.pdf-74-CLU; FEBS-292-2688-s001.pdf-74-ENSG00000120885

Genes (29): ADAMTS1 AOX1 BEST3 BRME1 CDA CDC42BPG CDH11 CDK20 CLIC3 CTSS EFEMP1 ENTPD3 FAS KCNQ3 LOXL1 MAGEH1 MPZ MR1 NRK PRDM6 PRR16 PTGES RAB15 RIMKLA SERPINB7 SORCS2 SPANXB1 SYNC ZNF391
Column: FEBS-292-2688-s001.pdf-75-GAREM2; FEBS-292-2688-s001.pdf-75-ENSG00000157833

Genes (30): ADGRG4 AIFM3 ALOXE3 ARHGAP24 COL4A6 CPA4 CRABP2 CYSRT1 F3 GPC5 HSPB8 HTR2C IL17RE IL1A INHBA KDR LAMA4 LONRF2 NGF PDCD1LG2 PRLR ROBO2 S100A2 SLC4A4 SPTLC3 TRIM73 TRPM2 TUB ZC3H6 ZNF415
Column: FEBS-292-2688-s001.pdf-76-CA9; FEBS-292-2688-s001.pdf-76-ENSG00000107159

Genes (28): ABI3BP ANKFN1 AQP11 CARD6 CD22 CLEC11A COCH CYP24A1 DMBT1 EN2 GBP1 GPR68 HAND1 HNF4G IL2RB KRT19 LCTL LDB2 LPL LRRC15 OLFML3 PBX1 RGS4 SERPINB9 ST14 TGFBI TMEM74 TRPV2
Column: FEBS-292-2688-s001.pdf-77-GPC4; FEBS-292-2688-s001.pdf-77-ENSG00000076716

Genes (30): AFF2 APOBEC3D ARHGAP44 CCDC190 CCND2 CD177 CDCP1 CIITA CIMAP1D ENHO ESM1 EYA1 F2RL2 HAS2 IL1B KIRREL2 LAT LCP1 LRRN4 MMP1 MTMR7 MUC4 MYH16 PRSS3 PTGS1 RGMA SLC26A7 SPARC TNFSF15 TULP3
Column: FEBS-292-2688-s001.pdf-78-GGT1

Genes (29): AFF2 APOBEC3D ARHGAP44 CCDC190 CCND2 CD177 CDCP1 CIITA CIMAP1D ENHO ESM1 EYA1 F2RL2 HAS2 IL1B KIRREL2 LAT LCP1 LRRN4 MMP1 MTMR7 MYH16 PRSS3 PTGS1 RGMA SLC26A7 SPARC TNFSF15 TULP3
Column: FEBS-292-2688-s001.pdf-78-ENSG00000100031

Genes (15): B3GNT7 CD74 COL21A1 DMKN EDN2 GALNT5 ITM2A KCTD19 KIF5C LAMB4 MAGEA3 MAGEC2 NPIPB12 PODXL2 SUSD2
Column: FEBS-292-2688-s001.pdf-79-SPTBN4; FEBS-292-2688-s001.pdf-79-ENSG00000160460

Genes (28): ALCAM C1orf122 CCN1 CENPF CRIM1 DAG1 EBNA1BP2 ECM1 FLNB FN1 GOLGB1 HNRNPD HNRNPU HSPE1 IFI6 JUN LAMC1 MAP4 MIA3 NASP NOTCH2 NUCLEOLIN NUF2 RPL5 RPSA RTN4 TFRC TPR
Column: FEBS-292-2688-s001.pdf-80-ENSG00000225630_1

Genes (30): ANAPC16 CCT5 CD44 CENPE CKS2 DENND2A DST ECHS1 EEF1D EIF3M FAT1 FLNC HNRNPA2B1 HSPA5 ITGB1 KIF20B LAMB1 LOXL2 MTCH2 NRP1 PDCD2 PTPRK RNH1 RPL30 RPL37 STMP1 TGFBI TMED9 TSC22D4 VCL
Column: FEBS-292-2688-s001.pdf-81-HNRNPDL

Genes (30): AHNAK ANXA2 ATF7IP ATP2A2 CD163L1 CNIH1 COL4A1 COL4A2 DENND4A DICER1 FOSL1 GLG1 H2AX HNRNPC HSP90B1 ITM2B KTN1 LEO1 MMP14 MT1E NUMA1 PDIA3 RSF1 SLC7A1 SMAD6 SRRM2 STK24 STT3A THBS1 TPI1
Column: FEBS-292-2688-s001.pdf-82-FAM111B

Genes (30): ACTG1 APP ARHGDIA ATP5F1E C1GALT1C1 CALR CCDC47 CDK12 DSG2 EIF1 FKBP1A FXYD5 ITGA3 LGALS3BP MACF1 MYH9 PRKCSH RBX1 RPL13A RPL28 RPN2 SCAF4 SF3A2 SLC1A5 SNRNP70 TIMM50 UBE2C UHMK1 UTP11 ZBTB7A
Column: FEBS-292-2688-s001.pdf-83-ENSG00000186594_8

Genes (31): AIMP1 APLP2 CEP152 CIP2A CLGN COL12A1 COX7A2 CST3 EIF3A EOGT EPS15L1 GPX1 HMGB2 HYOU1 ISCA2 LSM4 LYAR MED21 MRPL51 MRPS18C NDUFS3 POLR2B RAB32 RPL27 RPS29 SERPINE1 SLC7A11 SMC4 SMC5 SYNCRIP ZFR
Column: FEBS-292-2688-s001.pdf-84-EPRS

Genes (31): ACTR2 AIFM1 AURKAIP1 CCAR1 CDC42EP1 EIF4G1 ELOC ERP44 GLO1 HMGA1 IL7R MAN2A1 MAPK7 MET MRPL20 MRPL34 PDIA4 PRDX1 PRR14L PTGES2 PYGO2 RHOA RPL26 RPL31 RPL32 RRP36 SEC14L1 SEC16A SLK TCERG1 WLS
Column: FEBS-292-2688-s001.pdf-85-SNRPD3

Genes (30): ACADVL ADAM10 CDC37 EPB41L2 HNRNPAB IL17RA ITGA6 KPNB1 LGMN MFGE8 MYADM NFE2L1 NLE1 NUDC OGA P4HB PFDN2 POLR2I PSMG2 PTPRF PVR RSL1D1 SEH1L SF3A1 SFPQ SPARC SUCLA2 TFPI TPX2 UBE2V1
Column: FEBS-292-2688-s001.pdf-86-RPLP2

Genes (29): ACTN1 AKIRIN2 ATP6V1H CANX CFL1 COA3 COXFA4 CYB561A3 DCTPP1 DDRGK1 EGFR HELZ2 LAMP2 M6PR MAGOH NOP58 NPC1 NTPCR NUP210 PIBF1 PKN2 PLEKHG4 PRDX3 PRPF40A RAB12 RAB22A SF3B2 SON TRIP11
Column: FEBS-292-2688-s001.pdf-87-TBC1D13

Genes (31): ARFGAP3 ATP5PO CALU CD58 COX6C DSP FIP1L1 HACL2 HEATR6 HUWE1 IGF2R IWS1 KIF11 KIF18A KIF5B LIMA1 MKI67 MTCH1 NSMF PHLDA1 PLAT POGZ PRTFDC1 PTMS RPS6 RSL24D1 SMIM30 TNC TTC17 TXN ZNF787
Column: FEBS-292-2688-s001.pdf-88-ROBO1

Genes (30): ATP1A1 ATP5IF1 BAZ2A CCNI CDC42 CIAO2A COL5A1 COMMD5 CPSF6 CYCS EXOSC8 GANAB HNRNPR IQGAP1 IRGQ KHSRP NUP93 PFKL PGAM5 PYGB RIDA RNF114 RPL19 SH3GLB2 SPTBN1 TMEM258 TPT1 UBAP2L YME1L1 ZFHX3
Column: FEBS-292-2688-s001.pdf-89-RUNX1

Genes (27): BHLHE40 CLN5 COL13A1 COX17 DVL1 ENPP4 FAM120A FUBP1 HNRNPF HSPB1 JAG1 MTA3 NCSTN OS9 PLXNB2 PPM1G PPP1R15A PXDN SDHC TBCA TBL3 TMEM223 TMEM65 TMF1 TMX2 UBE2J2 ZDHHC13
Column: FEBS-292-2688-s001.pdf-90-LEPRE1

Genes (30): ACTB BUD31 CARS2 CDKN1A CKAP2 CLSTN1 CTBP1 EDC4 ESRRA HMGXB4 ID3 KDM5B MEF2D MRPL22 NCAPH NDUFA11 PITRM1 PLOD2 POLR2E RAB11B RAB34 RPL14 RRAGA SEC61B SELENOT SF3A3 SNRPC TMEM147 TOR3A ZMYM4
Column: FEBS-292-2688-s001.pdf-91-ENSG00000208317_1

Genes (31): ANKRD1 ANKRD17 ARHGDIB ATP5MC1 BCLAF1 CNOT11 COX5A DHCR7 EP300 FDX1 GRB2 GRN GXYLT1 HNRNPH3 ITGAV ITPRIPL2 LY6E MRPS18B NCOR2 NDUFB10 NMD3 OSMR QSOX1 RAN RBM25 RCN3 RNASEH2A SP3 SPTAN1 WDR54 ZNHIT2
Column: FEBS-292-2688-s001.pdf-92-FBXW5

Genes (30): ABCC1 ATP6V0B CHP1 COPS8 DCAF7 DDAH1 DHX35 EGLN1 EHBP1L1 EMC1 FTL GPATCH4 HYI ICMT INO80E LAMB2 LRP1 MCAM MIEF2 MRPL32 PAF1 PPIB PTPN23 RALY RPL22 SEC61A1 SOD1 SRSF9 TMEM131 WDR47
Column: FEBS-292-2688-s001.pdf-93-SH3GL1

Genes (31): ACOX2 AURKB CAPG CAPZA2 CPD DEGS1 DTYMK ECE1 EEIG2 EIF3G FYTTD1 MCAT MICOS13 NDUFB2 NDUFB7 NDUFS1 NUP214 PAWR PTBP3 RAE1 ROBO4 SCNM1 SEC61G SEZ6L2 SLC41A3 SPCS1 TENM3 TXNRD1 UTP3 YIPF3 ZMAT2
Column: FEBS-292-2688-s001.pdf-94-RPL9

Genes (31): APEX1 ARFGEF3 CALCOCO2 CDK1 CTNS DBI ENG ERMP1 FMNL1 HSPH1 IGFBP1 IMP3 KPNA4 KTI12 LIN7C MGST2 MYL6B MZT1 NDFIP2 PAIP2 PLAUR PMP22 PRKAR1A PRPF38B RAC1 SEC63 SLC6A6 SNX2 TMEM14C UBB UQCR10
Column: FEBS-292-2688-s001.pdf-95-CCNB1

Genes (30): ACOX1 ADH5 ARRB2 CYC1 DEK DIDO1 DLGAP4 F3 GALNT7 HEG1 HTATIP2 ILKAP LSM10 MECR MRS2 PKM PRRC2C SDHAF3 SELENOF SFN SLC38A1 SLC38A2 SLC39A3 SLC4A7 SRPRB TIMM8B TMEM179B TMEM230 ZC3H18 ZFP36L2
Column: FEBS-292-2688-s001.pdf-96-ATP8B1

Genes (29): ABCC4 ALMS1 AMD1 ATP1B3 BCL2L12 CDK4 CRBN DDX46 EIF2AK1 ELOVL5 GAK GMIP HAUS8 LZTR1 MOCS3 MRPL52 NDUFA3 NUP85 PBK PHPT1 PRPF8 RCN1 RPS18 SNAPC1 SNRPB SPATS2L TAGLN TCF7L2 TRAF7
Column: FEBS-292-2688-s001.pdf-97-ZNF195

Genes (31): AHCY AKIRIN1 ATAD1 ATM ATRN BTF3 CTSD CUL4B DERL2 DRAP1 ERO1A IPO7 MMP1 MRPL27 MRPS34 MYO1C NDUFA9 NDUFV1 NEO1 PDHA1 PICALM RAB5IF SAFB SH3BGRL3 SLC25A28 SLC35C1 SNX17 TAF1D TM9SF4 ZNF146 ZNF644
Column: FEBS-292-2688-s001.pdf-98-ADRBK1

Genes (31): AKT1S1 ARL1 ASF1A ATP5MK BUB1 CUL3 EMC3 FAM32A GTF3C4 LYPLA1 MLPH MRPL54 PRDX6 PSMA7 PTTG1 RECQL RPS3 SF1 SGMS1 SIRT2 SLC2A1 SLC39A6 SPART SRRT TCEAL4 TMEM106C TMEM64 TONSL TSPAN14 UBR4 UGT8
Column: FEBS-292-2688-s001.pdf-99-PTMA

Genes (30): ABHD14B ARLN CCDC85C CDC123 CPVL CUL2 EIF4G2 GLMP GPX4 GUSB HECTD4 HIBADH JPT1 LGALS8 MAN2B2 NAA38 PDE12 PMM2 POLDIP3 PPHLN1 PPP1R2 SEMA6B SERPINE2 SLC12A9 STOML2 TCF3 TENT2 THOC7 UCKL1 YEATS4
Column: FEBS-292-2688-s001.pdf-100-RPS20

Genes (30): ADGRG1 ARL6IP1 BCOR BRCA2 CLDN12 CNIH4 COL6A1 DSTN ELOVL7 EPB41L4B EXOC7 FBN1 INPP4B KIAA1143 KRT81 LTV1 NLGN2 PABPC4 PALS1 PODXL PTPRM RPL3 RPS16 SRSF5 TULP3 UBE2N UQCC2 WASL WDR44 ZDHHC16
Column: FEBS-292-2688-s001.pdf-101-BRI3BP

Genes (31): CAPN7 CBFB CLTC CTSA DUSP6 GADD45B GLRX3 GPD1L HEXIM1 HPCAL1 HS1BP3 MAN1A2 NQO1 NR2F2 PNPO POMP PSMB6 PTPRG PUS7 RAB8A RBM39 RCE1 RIC8A RNF20 RPLP1 RPS23 SDC2 SLC30A5 USP9X ZMYM2 ZNF460
Column: FEBS-292-2688-s001.pdf-102-SUSD2

Genes (30): AHSA1 EEA1 EFEMP1 GLT8D1 GOLT1B HM13 ITGB3BP MAEA MEPCE METTL5 MRPL37 MRPL57 MTPN NAMPT NFIC NPC2 NUCKS1 PKN1 PWP1 RPS11 SIPA1 SMARCA5 SOCS4 TAF7 TUT4 TXLNG TYK2 UQCRQ URI1 ZNF503
Column: FEBS-292-2688-s001.pdf-103-OAT

Genes (31): AKAP12 CEMIP2 CLCC1 COL6A2 DDX6 FLOT2 GNG11 LAMB3 LMNB1 LNPEP LPCAT4 LSM7 NEDD4L PPP2CB PRR11 PTPRJ PUM3 RAI14 RPL6 SCARB1 SLC71A2 SMC3 STIM1 TAF13 TMEM203 TSC22D1 TTC1 XPO7 YIPF6 ZBED4 ZZEF1
Column: FEBS-292-2688-s001.pdf-104-RPF1

Genes (31): ADAMTS1 ADGRG6 AKAP13 ALG6 DALRD3 DDA1 DR1 EIF3K EMP3 ERCC2 FBRS LANCL2 MGA MRPS16 MYCBP2 OTUB1 PFN2 PPT1 PTDSS1 RPL38 SERP1 SERPINH1 SMARCA4 SMCR8 STAMBP STK3 TGM2 UBE2E2 UBE2Q1 USP33 YWHAZ
Column: FEBS-292-2688-s001.pdf-105-VAT1

Genes (29): AGA ANAPC2 C3orf38 DCAF12 EI24 ERP29 GART GPBP1 LRBA MYBBP1A MYO5A NICOL1 OXCT1 PDHB PIP4K2C PPP1CC RPL8 RSRC1 SAR1B SNRPF SOD2 SSBP1 SUMF2 SYF2 TMC6 TMEM87B TRA2B TRMT10C VPS51
Column: FEBS-292-2688-s001.pdf-106-OSGIN1

Genes (31): ARGLU1 AZIN1 BRPF1 C4orf46 CCDC80 CCNJL CDK2AP1 CNN2 EEF1A1 EIF2AK2 ERLEC1 FKBP14 GLRX5 KDELR1 MAST2 MDH2 MRPL9 NFE2L3 NIT2 NUTF2 PTK7 QRICH1 R3HDM4 RAI1 RBM3 SEC24B SSR3 TBK1 TTC13 U2AF1 ZMIZ1
Column: FEBS-292-2688-s001.pdf-107-YRDC

Genes (31): ANXA5 CMTM7 COG4 CTCF DPY19L1 EIF5 EXOSC3 GM2A GNL2 GOLPH3L GTPBP8 HDGF MYH10 N4BP1 NBN NECTIN2 NSMCE4A PLIN3 PSPC1 RNF123 ROCK2 RPL37A RRP15 SAR1A SCAMP1 SLC12A2 STT3B TNPO2 TPRG1L TRIM44 VCP
Column: FEBS-292-2688-s001.pdf-108-ITGA2

Genes (30): AKAP9 ARPC3 BUB1B CARS1 CLPTM1L COG8 COX14 DAPK3 EIF3D ELF1 FAM177A1 FBXL12 FRRS1 GPAA1 KLF6 LDHA MEA1 MRPS28 MTMR4 NOL11 P3H2 PABPC1 POLK RPP25L RUSF1 SEMA3E SNRPD2 SUCLG1 TM9SF2 TRAPPC1
Column: FEBS-292-2688-s001.pdf-109-NRGN

Genes (30): CTDNEP1 DCTN4 DECR1 DNAJC1 DTL ELL2 EXOSC10 F2RL1 FAAP20 FNBP4 GATA2 GNB1 HINT1 HIPK2 HSPA4 INO80B KDM4B KIAA1191 MRPL36 MRPL55 NIBAN1 PDS5A POLR2A RIGI SLC35F2 TBCD TGOLN2 UFL1 YIPF2 ZFTRAF1
Column: FEBS-292-2688-s001.pdf-110-TPM4

Genes (30): BRAT1 CACUL1 CILK1 CIPC COA4 COMMD6 EXOSC7 GCC2 GGCT LTAP1 MRFAP1 NOP56 PHF10 PPP6R3 PTPN12 RAB5A RPL22L1 RPL23 RPN1 SEMA3C SLC22A5 SLC25A3 SLC25A37 SRP14 TELO2 TIMM29 TMEM115 TMSB10 TSR3 USB1
Column: FEBS-292-2688-s001.pdf-111-GOPC

Genes (30): ABCD4 AGTRAP ARMC8 CCDC57 CPSF7 DDX50 ETF1 FANCG FRMD8 LCP1 MED28 MYEF2 PHACTR4 PIGT PNISR POGK PPIL1 PREB RETREG3 RSRC2 SFT2D1 SLC46A3 SLC75A1 SNRPA TGFBRAP1 TMEM161A TMEM60 TNFRSF10D TTC19 VPS4A
Column: FEBS-292-2688-s001.pdf-112-ALKBH5

Genes (31): ATP5MJ BECN1 C1QBP CCT6A CNTRL DLG1 ENTPD6 EPHB2 FBXO7 FTO GOLIM4 HIP1R LEPROTL1 NOP14 NRBP1 ODF2L PEA15 POLR3E PSAT1 PSMA3 PSME3 REEP5 RPS24 SBDS SCPEP1 SMG9 TACC3 TICAM1 TNIP1 TRMT112 TUBB6
Column: FEBS-292-2688-s001.pdf-113-GNAI2

Genes (31): BRK1 CHD8 CLDND1 CRK CRY1 DNTTIP2 EIF2A FAM171A1 FURIN GCN1 HACL1 HEATR1 LIMD1 MAP7D1 MAZ NUCB2 NUDT19 OBSL1 PDHX PFKP PPP2R1B RHOG RIF1 RNF126 RNF149 RPL27A SCAP SLC39A10 SORT1 STRIP2 ZFHX4
Column: FEBS-292-2688-s001.pdf-114-ISOC2

Genes (31): ABRACL AMBRA1 CALB2 CCDC134 DAD1 EIF4G3 FUT8 IFNGR1 IFT25 ITSN1 KLHL7 LPCAT1 MARCHF4 MYBL1 NAF1 PDXK PLBD1 PLD2 PLOD3 PLRG1 POMK PRKACA PUSL1 SARAF SCYL2 SLC7A2 STEAP1 THAP11 TIAL1 TMED1 USP16
Column: FEBS-292-2688-s001.pdf-115-FBXO45

Genes (31): AMMECR1 BRD8 CAV1 CCNY CCT7 CRYZ CTSL DESI1 DOLK ECSIT EHBP1 FOXF2 GBP3 GSK3A GTF2F2 HERPUD1 MCMBP MCRS1 MT2A NAP1L4 NRG1 NUDT21 PCM1 PDIA6 PLEK2 PLSCR1 POFUT1 RASSF1 SCRN2 STK40 WRNIP1
Column: FEBS-292-2688-s001.pdf-116-MGAT5B

Genes (31): ACVR1 ARHGAP10 BABAM1 BUB3 CCNH COX4I1 COX7C EIF2B5 HNRNPK KANK2 LAMTOR5 LZIC NAV2 NEK7 NOC2L NTMT1 PRKAR2A PSMG4 RND3 STX10 TEAD1 TMEM219 TMX1 TPRA1 TRIM24 TRPC4AP VPS13A WASHC4 WDR1 WNK1 XAB2
Column: FEBS-292-2688-s001.pdf-117-TPP1

Genes (31): ANXA3 DUSP7 EXO1 GIGYF2 IFNAR1 MED24 MRM2 MVD NANS NDEL1 NSD2 PDGFC PLP2 PRCP PRKDC PROSER1 PSEN2 RIPK1 SIVA1 SIX4 STAP2 STK4 SYVN1 TATDN1 THAP4 TMED10 TMEM175 UBXN6 WDR82 YWHAE ZNF609
Column: FEBS-292-2688-s001.pdf-118-HCFC1

Genes (31): AFAP1 AFDN ATE1 ATL3 CALM3 DHRS7B ERH GSPT1 IP6K1 KCTD14 KIAA0586 LARP1 LATS1 LIN54 LMBRD1 MRPL49 MUTYH NEMP1 PES1 PHF14 RPL18A RTL8C SMCHD1 SREK1 SRP54 STIL TTLL12 WDR48 YKT6 ZC3H14 ZNHIT6
Column: FEBS-292-2688-s001.pdf-119-NGDN

Genes (31): APBA3 BCKDK CAPN15 CCDC59 CCND1 DDIT4 ECPAS EIF4A2 FAAP100 GRWD1 LOX LRP6 NDUFB9 NUDT16L1 P4HA1 PARPBP PLPP3 PNKP POLR2F PSMD13 PTP4A1 RLF RPL18 SMPD1 SMURF2 TFG TMEM171 TOMM40 TRADD UFM1 ZSWIM6
Column: FEBS-292-2688-s001.pdf-120-RPS27A

Genes (31): AJUBA ANP32B BCL2L1 C8orf33 CAB39 CEP89 COX5B CTTN DAZAP1 DPP8 DUS3L EIF2S3 GNA11 LSS MRPL2 MTG2 NDUFA2 NSFL1C PCLAF PLK1 PYCR2 RALGAPB SCFD2 SERBP1 SMTN SMYD5 SSB STARD3 TIMM10 TUBGCP6 WBP2
Column: FEBS-292-2688-s001.pdf-121-UBR1

Genes (31): ACBD3 ACBD6 ACTR6 ADAM8 ANXA1 BCKDHB CARD10 CERK CLASP2 DUSP5 ECD EFHD2 FKBP9 GPRIN1 HMGCR INTS1 KCTD10 MTHFD2 NAV3 PPP1R13L RNF138 STK17B THOC2 TMEM41B TMEM9B TNFRSF10A TNRC6B TPCN1 TRA2A XPOT ZHX1
Column: FEBS-292-2688-s001.pdf-122-TMEM243

Genes (31): BTD C12orf75 CMTM8 DENND5A GTPBP4 HIPK1 HMCES IL11 LDLR MFSD1 MRPS18A MRRF MTMR12 NDUFC1 NOP53 NXN PEBP1 PHB1 POLA2 PON2 PPA2 PPDPF SMC6 SNRPB2 SSR4 TAGLN2 TFAP4 TLK1 TLN1 TUBGCP2 ZDHHC7
Column: FEBS-292-2688-s001.pdf-123-CDKN2C

Genes (31): ACAD9 AEBP2 AHCYL1 AKR7A2 ATXN2L CDC25B CTSC DUSP3 EDEM2 EIF3J ELOVL6 ERRFI1 GNA13 H2AZ2 MRPL17 OASL P4HA2 POLR1F POLR2D PSMD6 RBBP6 RELA SLTM TAF15 TAF4 TANC1 TGFBR3 THUMPD3 TLE3 WAC ZNF217
Column: FEBS-292-2688-s001.pdf-124-APRT

Genes (31): ALDH1B1 ANAPC5 ANKRD50 ARPP19 CAPZB CDCA4 CDKN1B CENPB COL1A1 DIS3 DLD EIF3E EVI2A GPC1 HAUS5 HTATSF1 LMAN2 LUC7L3 MRPL28 MRPS7 NDUFB4 NIF3L1 PCBP4 PGRMC1 PREP PRKAA1 PRPF39 RNF145 SVIL TM2D2 TP53I13
Column: FEBS-292-2688-s001.pdf-125-TGFB2

Genes (30): AP1M2 BTN2A1 CEBPZ CHST3 DYNC1H1 ERGIC1 ETFB FADD FEM1C FXR2 GOSR1 IGFBP6 MIER2 MTMR3 NDUFS5 PDLIM7 PTDSS2 RFWD3 RPRD2 SNX19 SRI SRP68 STRAP STX12 SUPT6H TFB2M TIMELESS UBP1 UPF1 WDR3
Column: FEBS-292-2688-s001.pdf-126-WDR75

Genes (31): ACOT9 ADM CAMSAP2 CHEK1 CKB DNMBP DYNC1I2 FZD6 ITGB1BP1 KATNA1 KDM1B KRT8 MGAT1 NAA15 NUDT5 PBRM1 PDXDC1 PPP6R1 PSMA4 S100A13 SAAL1 SEC31A SLC35E1 ST7L TASOR TCF25 TXNRD2 UBL7 VAV2 VDAC1 VPS35
Column: FEBS-292-2688-s001.pdf-127-CTBS

Genes (30): AAK1 AKAP1 FAM91A1 GLYR1 GPX8 GSTA4 HIF1A HMOX1 JUNB KLHDC3 KRIT1 LANCL1 LRCH4 MCM6 MLF2 MRPS22 NAA50 PBXIP1 POLR2K PRPS2 QPCTL RPS27L SCAF8 SCAND1 SEC22C SHISA5 SPDL1 TECPR2 TMEM127 ZER1
Column: FEBS-292-2688-s001.pdf-128-ALG2

Genes (31): AGPAT2 APEX2 ASNS CDC34 CHD1 CYBRD1 DDX55 EPS15 FKBP15 GAS2L1 IGF2BP2 KDM3B METAP1 MTCL1 NT5E PARP4 POLE3 PSME4 PTTG1IP PUF60 QSOX2 RAD51 RAP1GDS1 SAP18 SCP2 SMARCAD1 TAOK2 TMEM14A TMEM167A TSLIG3B UBE4A
Column: FEBS-292-2688-s001.pdf-129-RPS13

Genes (31): ACAT1 ACSL3 ADO AMFR APBB2 ATP2B1 ATP5F1B BBS2 CD2AP CMC2 DUSP4 GORASP2 IL6ST INSIG1 ITGB4 LAPTM4B MATR3 MPG PNP PRMT6 RAB5C RPL36 SDF2L1 SLC25A46 SS18L2 TAX1BP1 TIMM9 TNFRSF1A UBE2A VPS16 ZNF384
Column: FEBS-292-2688-s001.pdf-130-ATP5G3

Genes (31): ABHD12 ACSS2 AP1G1 BAIAP2 CCDC90B CGAS EHD1 EIF4H IDI1 LETM1 MAPK12 MAPKAP1 MED20 MKRN2 MORF4L2 MRTFB NCOA5 PCYOX1L PSMC3 RACK1 RBM28 RCC2 S100A6 SLC3A2 SPECC1 TMEM131L TMEM222 TNFRSF12A TSC22D2 UBR5 ZMIZ2
Column: FEBS-292-2688-s001.pdf-131-ATP5A1

Genes (31): ANTKMT CD55 DNAJA1 DNAJC5 FHIP2B FNDC3B GTSE1 IKBIP KISS1 MED15 MRPL41 MTFR2 OAZ2 POT1 PRMT1 RAD51C RAP1A RELN RNF10 RSPRY1 SACK1G SGPL1 SPG7 STRBP SUPT5H TKT TMEM237 TRAPPC10 UQCRC2 ZDHHC6 ZFYVE16
Column: FEBS-292-2688-s001.pdf-132-SCAMP3

Genes (30): ARAP1 BMP2K BNIP2 CNPPD1 CSE1L DCAF10 DIP2A ETS2 FASTKD5 FOXRED2 KLHL21 MAGEB2 MED16 MYL12B NDRG3 OSBPL2 OSBPL5 PCYT2 PIP4P1 PKNOX1 RFC5 RIOK3 RPL11 SHISA2 SPTLC2 TARS1 TMEM177 TMEM205 UXS1 YAP1
Column: FEBS-292-2688-s001.pdf-133-MAT2A

Genes (30): ABL1 ACO2 ADAM9 ATP6V0E2 CAV2 CFAP45 COTL1 DNAJB4 EDRF1 FUBP3 FXN GAMT IGBP1 MAU2 MFSD12 MINDY3 MTOR NFAT5 PITPNM1 PPP5C PRC1 PRELID1 QNG1 SERTAD1 TBC1D22A TMEM126B UBAC2 USP5 ZNF106 ZNF598
Column: FEBS-292-2688-s001.pdf-134-KDELR2

Genes (30): ALG14 ARHGEF17 ATP6V0A1 BRI3 CDK5 CEPT1 CIAO1 COG6 CSTF2 DCTN1 DDX49 DPP3 FADS2 FKBP2 INSYN2B JMJD1C LMAN2L MCTP1 NDC80 PDRG1 PERP RFX5 RPA3 RPAIN SYPL1 TMSB4X UFD1 VPS37C WWP2 ZFAND1
Column: FEBS-292-2688-s001.pdf-135-TLCD1

Genes (30): B2M BEX3 BNIP1 CHLSN CTNNAL1 DDX18 DKC1 DUSP11 GPC6 HIPK3 KMT2C MED29 MPV17 PCGF1 PDCD7 PITX1 PPIA RGS3 RNF181 RNF6 SGTA SNRNP40 TAF2 TCIRG1 TRAFD1 UBA3 VPS50 VRK1 ZBTB40 ZMYND11
Column: FEBS-292-2688-s001.pdf-136-WDR55

Genes (31): ACADM ARHGAP12 CCDC137 CDC50A CMTR1 CNOT8 DLGAP5 FAM114A1 GNPAT HBEGF HMGA2 HSPA4L LMBRD2 MACROD1 MACROH2A1 MAD2L1 MBNL2 MFSD11 NCOA3 PFKFB3 RCHY1 SCAF1 SCD5 SIL1 SRP72 TANK TOPBP1 UBN1 UPF3B WWC1 ZPR1
Column: FEBS-292-2688-s001.pdf-137-CKAP2L

Genes (31): ANTXR2 ATXN2 B4GALT3 CC2D1B CLIC1 CNOT2 ELOVL1 ENO1 GOLPH3 KRT7 LLGL1 MRPS11 NCKIPSD NFATC3 NHP2 NUDCD2 PDAP1 PDK2 PELP1 PEX2 POC5 RCN2 RMI1 RNF121 RPL36AL SASS6 SDF4 STRN4 TMCO1 TST ZDHHC24
Column: FEBS-292-2688-s001.pdf-138-CCND3

Genes (31): ABHD10 ARHGAP29 CAMTA1 CAPN2 CEP57 CFDP1 DCXR DYSF EIF2S1 ERMARD FAM13B GSDMD GSTO1 HINT2 HNRNPA1 IMPA1 KIF14 MED14 MIEF1 NUBP1 NUDCD3 PDS5B POU2F1 RFTN1 SERF2 SRM SSBP4 TMEM132A TMEM181 TSEN54 WASHC3
Column: FEBS-292-2688-s001.pdf-139-TIMP2

Genes (30): AKT2 ANXA6 ASCC3 CCDC12 CDKN2D CERT1 CLCF1 DKK1 FNBP1 GLUD1 GPI GSTZ1 HIGD2A KPNA3 METTL23 MLXIP PSMB5 RBBP7 SGSH SLC35F3 SLC4A1AP SMNDC1 TACC2 TBCE TET3 TNFAIP2 TSPAN3 TUBB UBE3A UGGT1
Column: FEBS-292-2688-s001.pdf-140-CMC1

Genes (30): ATP2C1 COMMD4 COPE CSTF2T CTU1 EDC3 EIF5B FCHO2 GATD3 GLUL LRRC41 LYPLA2 MAD1L1 METAP2 METTL16 MIPEP MRPL44 NFYA NMT2 POLD2 PSMC2 PYCR1 RPS25 SART3 SLC35A4 SMARCB1 TRAP1 TSR2 UNC45A USP47
Column: FEBS-292-2688-s001.pdf-141-UACA

Genes (31): ADAM17 AGO2 ALAS1 BRD3 CASK CBL CERS2 COX11 E4F1 GNG12 HEBP2 IARS2 JTB MCTS1 MMS22L NAV1 NCDN PNMA1 PRKAA2 PSME2 R3HDM1 RNPEP SAP130 SELENOS SFSWAP SPG21 SRSF11 TRIM28 TSC2 UMPS UNC50
Column: FEBS-292-2688-s001.pdf-142-ASXL1

Genes (31): ADAT1 ARHGAP17 ATP6V1E1 CLDN11 COL18A1 DPH3 EDF1 EP400 FBXO3 FECH FLNA GPRC5A GRSF1 LGALS1 LRRC20 MAP7D3 MED17 MED31 MGRN1 MOB1B MRPS12 NPAS2 NUP153 NUP50 PAXIP1 PCYT1A PGK1 SH2B3 SLC39A1 SUCLG2 WFS1
Column: FEBS-292-2688-s001.pdf-143-MCCC1

Genes (31): ADIPOR1 ATIC BLTP3B BOLA3 CDS2 CRLS1 FUCA2 HP1BP3 LSR MBTPS1 MPRIP NEK6 PELO QRSL1 QSER1 RPS15 SDHA SEC24A SLC23A2 SLC38A12 STAMBPL1 STRN3 TANC2 TPD52L2 TUBA1C UAP1L1 UBE2E1 USF1 VIRMA WDR76 ZFYVE21
Column: FEBS-292-2688-s001.pdf-144-ASS1

Genes (29): CDK2AP2 CLPP CLUH COMTD1 DIS3L DNAAF5 ELP3 HECTD1 HMGXB3 IMPA2 LEMD2 LTBP4 MCM8 NACA NOC3L NOG NOL7 PIGL PRKCA RIOK1 RNASEH2C SLC43A2 SUB1 TCEAL1 TMEM14B VKORC1L1 XPNPEP1 YWHAG ZMYM3
Column: FEBS-292-2688-s001.pdf-145-NDUFA5

Genes (29): AHR ALDH9A1 ALDOA APPBP2 ARID1A BCAM BOD1 CRKL DYNC1LI2 FARS2 FAT4 GMDS HMGB1 IFI35 LONP1 NISCH NUFIP2 PLOD1 POLE POLR3A RARS1 RECQL4 SLC9A1 SMIM15 TAOK3 TMEM259 TRIM33 TSFM URB2
Column: FEBS-292-2688-s001.pdf-146-HAGH

Genes (31): AAMP BCL9L BTBD10 CLU CTU2 DHX37 EIF3H GALNT2 GRB10 GSKIP HSPA8 KNTC1 LMTK2 MED6 MED7 MIS12 MLEC NAP1L1 NARS1 NCAPH2 NOTCH1 NUMBL PNPLA2 PRAG1 PSMG1 PXMP4 SETD1A SIAE TBL1X TEAD4 VMA21
Column: FEBS-292-2688-s001.pdf-147-VHL

Genes (31): ARL6IP6 BTBD2 CREM CSRP1 DCAF16 EFCAB14 GPATCH8 GPN3 HEATR5B ITPRID2 JUND KCTD3 MSMO1 NUBP2 PCNT PIP5K1C PNN PPP4R2 PSMB3 PSMD2 RBL1 RWDD1 SETD2 SLC25A38 SLC30A7 TDP2 TFDP1 TMEM168 TOP2B ZC3H15 ZRANB2
Column: FEBS-292-2688-s001.pdf-148-CHST11

Genes (31): ARPC5L CELSR1 CENPA CIRBP CLINT1 CLTB COPS3 COX15 ENTPD7 FBXO5 GTF3C2 INTS6 KCTD12 KDM1A KHDC4 MED30 MICALL1 MIS18A NPM1 OGFRL1 PPP1R14B PRR12 RAD23B RAD54L RPA1 SKP2 SLC30A9 SNF8 TLE1 USP34 WASF1
Column: FEBS-292-2688-s001.pdf-149-CASC3

Genes (31): ACOT8 ALG5 BTAF1 C2CD5 CCN2 CLP1 CNBP CSNK1D DCPS DHX15 ETS1 FANCD2 IPO13 LHFPL6 LRPAP1 MAST3 MRPL24 MRPL35 MYO1B NAPA PAPSS1 POMGNT1 PPP1R8 PRDX5 RPL13 SF3B6 SKIC8 SLC39A13 TJP1 TSSC4 UBE2J1
Column: FEBS-292-2688-s001.pdf-150-PCNXL3

Genes (30): ACTN4 AIMP2 ATG9A BTG3 CDC42BPB CHPF DDX3X DNAJC15 DNMT1 DSC2 DVL2 ECE2 HARS1 IP6K2 ISG20L2 MED11 MRPL33 MRPS14 PSMA6 RAB1B RACGAP1 RPS15A SLC44A1 SOAT1 TLE5 UQCRH WTAP ZNF281 ZNF282 ZNF507
Column: FEBS-292-2688-s001.pdf-151-DUS1L

Genes (31): ATP6V1D BACE1 BAG6 CPT2 CSTB CYFIP1 DHX8 DPH2 EPHA2 FOXP4 HADH HMGN4 HNRNPH1 HOMER3 INTS8 LAMP1 OGG1 RPL34 SAMM50 SEMA7A SHOC2 SLC25A36 SPPL2A TCTN3 TSPAN6 URB1 VASP WDR18 ZBTB38 ZNF414 ZW10
Column: FEBS-292-2688-s001.pdf-152-GSTM3

Genes (31): ABLIM1 ATF1 C11orf58 CCNK COX7B EGFL7 EXOC5 EXOSC6 FAM162A GCAT GCFC2 GFM2 GNL3 GSDME NADSYN1 NECTIN1 NEK9 PPP3CA PTX3 RAB18 RANBP1 SCCPDH SIGMAR1 SLC9D1 TLCD3A TP53BP2 TSPAN5 TTK TUSC3 UBE2Z ZFYVE26
Column: FEBS-292-2688-s001.pdf-153-PYGL

Genes (30): ARL6IP5 ARPC2 ATP5ME BCAS2 CDCA7L CPNE2 DHRS1 DNAJA3 FAM120B H3-3B KEAP1 LARS2 MCUR1 NAA30 NDUFS2 NIPSNAP3A NIT1 PPP1R12A RAB20 RPS4X SLC35G2 SLC43A3 SS18L1 STK11IP SYAP1 TFPI2 TM4SF1 TOMM7 TRIM25 WDR83OS
Column: FEBS-292-2688-s001.pdf-154-MTIF3

Genes (31): ACSF2 AGFG1 AHNAK2 AK2 ARPC1B CCDC85B CHUK DDIAS DDX10 E2F8 GMFB IST1 KLHDC2 MGST1 MRM3 MRPL43 PPFIBP1 RAB3GAP1 RAD54L2 RBM24 RPRD1B SERPINB1 SHMT1 SLC25A4 TMUB1 TOM1 TROAP TSR1 TXNDC9 USP15 VCPIP1
Column: FEBS-292-2688-s001.pdf-155-TXNDC15

Genes (31): ADAM15 ALG13 C11orf68 C5orf15 CD151 CSTF3 DPYSL2 ESYT1 FGFRL1 HDHD5 IRF3 KCNAB2 KDELR3 LPP MIMS1 MVB12A NCLN NDUFAF2 OST4 PMPCA PNO1 RAB9A RTKN2 SLC25A22 SLC36A4 SRPX TMA16 TMBIM6 TMEM248 TMX3 TRIM13
Column: FEBS-292-2688-s001.pdf-156-NHLRC3

Genes (30): AKR1B1 BNIP3L CBX3 CUTA DBR1 DGUOK DIABLO DNAJC11 EID2 EXOC4 GTF2H1 HPS6 HSD17B10 MCM3AP NELFCD PNPT1 PSMD14 PSMD4 REX1BD RIN3 SEL1L SHKBP1 SLC50A1 SMG5 SUPT4H1 TOP2A TRIAP1 UBLCP1 ZMPSTE24 ZNF574
Column: FEBS-292-2688-s001.pdf-157-MBD6

Genes (31): ATP6V1C1 CABIN1 DDOST DNAJB11 EXOC6 FARP1 FBL GPS1 MAP4K4 MAPRE1 MCFD2 MORF4L1 NABP2 NCBP2 NDUFB5 NKRF OARD1 PANX1 PML PMS1 POLR1D PRXL2C PSMD7 RABGGTA SDC4 SDCBP SKA3 VPS26B WAPL WEE1 ZFAND6
Column: FEBS-292-2688-s001.pdf-158-ZNF703

Genes (31): CERCAM CHRNB1 CPSF3 CTDSPL2 ECI1 FEN1 GLCE HELZ IVNS1ABP MRPL18 MRPL50 NFKB2 NUP37 PCNA PIMREG POLM QTRT2 RBM26 RBM27 RERE RNF40 RTL6 SUN1 SYNGR2 TIPIN TMEM256 TRIM14 TYSND1 WARS2 ZXDC ZZZ3
Column: FEBS-292-2688-s001.pdf-159-ITPR3

Genes (30): AGPAT5 AGPS ALDH2 ARHGAP18 BLMH CHAC2 CHMP5 COMMD7 COPS7A CUEDC1 DNAJC21 EIF4ENIF1 FAM168A HIF1AN ILF3 IRF2BP2 MBNL1 MIDN MSH6 MSN NME6 PARL PGP PHF19 PMVK SLC38A10 UBE2R2 USP39 XYLT2 ZNF511
Column: FEBS-292-2688-s001.pdf-160-RPS12

Genes (31): AP1S1 CIAPIN1 CTR9 DCTN2 DYNLL2 FIRRM FREM2 GATAD2A GTF2B HNRNPA0 IDE IDH2 IGFBP4 LITAF MDFIC MDM2 NDUFAB1 NMI PCNX1 POLRMT PSME3IP1 PTPRA SPRED1 TMEM39B TOMM20 TUBGCP4 WDR12 YES1 YIF1A YTHDF1 ZC3HAV1
Column: FEBS-292-2688-s001.pdf-161-DCAKD

Genes (31): AMOTL2 CEP250 CIAO3 DNASE2 DOHH GEMIN6 GMEB1 GPALPP1 IQGAP3 MAP2K3 MRPL13 MRTO4 MYO10 NCAPG2 NXT1 PAQR3 PIGK PRIM1 PRSS23 RASA1 RPF2 SEC11A SMARCC2 SNU13 SZRD1 TBCC THADA TTF2 UBALD2 WNT7B ZNF277
Column: FEBS-292-2688-s001.pdf-162-MUL1

Genes (31): ACSL5 ARHGAP1 C11orf24 CCNA2 CDC40 CHMP1B CHMP4B DNAJC8 ERAP1 ERGIC2 GCNT1 GOLM2 MRTFA NABP1 NRF1 OXSM PFN1 PSMD10 RANBP3 RFC2 RNF113A SDC3 SLC27A4 SMARCAL1 SQLE SSRP1 STK17A TGFB1I1 TNPO3 XPNPEP3 XRCC6
Column: FEBS-292-2688-s001.pdf-163-LCOR

Genes (31): ABHD5 ACTR3 AHCTF1 ATF4 CDC45 COA1 CPNE1 DDX20 DHX9 DNPH1 DPH7 DUT GNL3L HCCS KIF2C MED25 NAGLU NCEH1 NOL3 NUP133 PDLIM1 PFDN4 PHF3 PIKFYVE POLR2G RRS1 SLCO4A1 SPATA20 TRNT1 UBE3C YIF1B
Column: FEBS-292-2688-s001.pdf-164-RFWD2

Genes (31): AATF ABHD2 ALKBH7 AP3D1 CBR1 CUL5 DBNL DUSP1 ERCC6L FIGNL1 GMFG IER2 IFT27 KLHL18 MAPK1 MFAP1 MIER1 MTBP NDUFA1 NUP88 PCID2 PPP2R1A RAMP1 RHBDF2 SEPHS1 SORD SYNE2 TALDO1 TMEM94 TRMT11 WARS1
Column: FEBS-292-2688-s001.pdf-165-PTGES3

Genes (31): ADPRS ARHGEF12 ARID2 CDK6 CLASRP COG5 DPH5 DROSHA ENDOD1 ERG28 FASTK GTF2E2 KPNA6 MPST NEGR1 NME1 NONO OSGEP PLXND1 PNPLA6 PPIF PRMT2IP RPAP2 SYNRG TECR TMEM201 TP53BP1 TPM3 TRIM8 TXN2 UBXN1
Column: FEBS-292-2688-s001.pdf-166-ANAPC13

Genes (31): ATG2A CALM2 CCDC71 CD164 CHCHD2 CHD3 CISD2 CMPK1 COX16 DAB2 DOCK2 DRG1 HDAC1 MAPK14 MRPS5 MTO1 PCK2 PEX13 PSMB1 ST7 STARD3NL STARD8 TMEM123 TMEM245 TRIP6 TRMT2B UBE2E3 UCHL3 UGCG USP10 XPO6
Column: FEBS-292-2688-s001.pdf-167-CCP110

Genes (30): ATP6V1B2 CDK17 DONSON EPHX1 EXTL2 FIBP HSPA13 ITSN2 KIAA0930 NDUFS8 NFS1 NGLY1 NXF1 OSBPL10 PARK7 PHF23 POLR1C PPP3R1 RAF1 RPLP0 RRAS SAFB2 SBNO2 SIRT1 SLC11A2 SLC35B4 SNRPD1 TMUB2 WIPI2 ZMYM1
Column: FEBS-292-2688-s001.pdf-168-NCBP1

Genes (31): AEN APPL1 APTX ARL3 ASB6 BICC1 C1orf52 CAMK2D CLN6 CREBBP ECHDC1 ERI1 EVI2B FZR1 GNA15 HLTF MATN2 MCM2 NAGS PAPOLA PSRC1 RAB14 RPAP1 RPE RPUSD3 SAMD8 SLC67A1 TBC1D15 TIMM17A TINAGL1 TOP1MT
Column: FEBS-292-2688-s001.pdf-169-CDC20

Genes (31): AGL AP2S1 ASAP1 CEP78 CPAP FAF2 FBXO28 FBXW11 GJA1 GNB5 GNG5 GTF2H5 HHEX JADE2 LRRC8C MBTPS2 MYEOV NAGA NSMCE1 PA2G4 POLD1 RAB7A RPIA SACM1L SAMHD1 SLC16A2 TCP1 THBD TM7SF3 TUBB4B UBALD1
Column: FEBS-292-2688-s001.pdf-170-SLC25A11

Paper: PMC12103066 (part 2 of 3)
